Paper: PMC13647865
Source: Rummagene, which extracts columns of genes from supplementary tables. Genes are given as human symbols even where the study used another organism, and not in the table's order.

Column: 13195_2026_2142_MOESM1_ESM.docx-0-Olink_Protein_ID
Genes (38): NPTXR HLA-DRA ENO2 TREM1 CLSTN3 MMP10 BMP7 MOG FOXO3 ITGAM OMG VSNL1 STX1B RTN4R EIF2AK2 SYT1 SNCAIP GDNF GFAP GLRX NPTX2 DDAH1 KLK8 SMOC1 AGER NGF NLGN1 BACE1 WWOX ITGB2 LRRK2 SCG2 DDC TREM2 NEFL TP53 NPTX1 SDC4

Column: 13195_2026_2142_MOESM1_ESM.docx-0-Gene
Genes (40): BACE1 HLA-DRA MOG GFAP TP53 NPTX1 KLK8 NGF SNCAIP APP STX1B ITGAM MAPT BMP7 EIF2AK2 DDAH1 ITGB2 ENO2 TREM2 AGER SDC4 VSNL1 TREM1 RTN4R SMOC1 GDNF NEFL CLSTN3 MMP10 NPTX2 GLRX DDC FOXO3 OMG NLGN1 SCG2 SYT1 WWOX LRRK2 NPTXR

Column: 13195_2026_2142_MOESM1_ESM.docx-2-Unnamed_0
Genes (29): ITGB2 SMOC1 SDC4 DDC AGER NPTXR BMP7 EIF2AK2 DDAH1 GFAP CLSTN3 VSNL1 TREM1 OMG TREM2 ENO2 NEFL SYT1 SCG2 ITGAM MMP10 MOG NPTX1 KLK8 RTN4R BACE1 STX1B NPTX2 GLRX

Column: 13195_2026_2142_MOESM1_ESM.docx-3-Unnamed_0
Genes (5): SCG2 ITGAM NEFL GFAP ITGB2

Column: 13195_2026_2142_MOESM1_ESM.docx-4-Unnamed_0
Genes (5): NEFL GFAP ITGB2 SCG2 SYT1
